Paper: PMC6050282
Gene lists read by software from the paper's tables and supplementary files (Rummagene). Names were converted to human gene symbols, whatever the organism studied; row order is not kept.

Column: 41598_2018_Article_29162.nxml--Gene_symbol
Caption: with egg quality traits. The detailed information about the genes was summarized in Table **3**  The annotation of significant SNPs associated with AH, HU and ESCMSX2DRD1RHOAMIR429SDF4TNFRSF4TTLL10LOC419425
Genes (6): DRD1 RHOA SDF4 MSX2 TNFRSF4 TTLL10
